Paper: PMC5877575
Gene lists read by software from the paper's tables and supplementary files (Rummagene). Names were converted to human gene symbols, whatever the organism studied; row order is not kept.

Column: ijms-19-00714.nxml--Genes
Caption: detected genes related to the mTOR signaling pathway, 21 exhibited significant changes in expression (**Table 2**)  Transcriptional expression profiles of mTOR signaling-related genes in IPEC-J2RPS6KA4DDIT4EIF4EBP1IGFBP3INSPIK3CGPRKCBRPS6KA1RPTORULK1CAB39DDIT4LIRS1KRASPIK3R2RPS6KA5VEGFBRRAGAVEGFCYWHAQ
Genes (20): CAB39 DDIT4 DDIT4L EIF4EBP1 IGFBP3 INS IRS1 KRAS PIK3CG PIK3R2 PRKCB RPS6KA1 RPS6KA4 RPS6KA5 RPTOR RRAGA ULK1 VEGFB VEGFC YWHAQ
